Paper: PMC9789215
Gene lists read by software from the paper's tables and supplementary files (Rummagene). Names were converted to human gene symbols, whatever the organism studied; row order is not kept.

Column: v1.xml-Table_1-Replication_stress_response_mechanism
Genes (12): BLM, DNA2, ZRANB3, RNF168, XRCC1, REV1, WRN, HLTF, MUS81, SHPRH, RAD51, FUS
